Paper: PMC7233634
Gene lists read by software from the paper's tables and supplementary files (Rummagene). Names were converted to human gene symbols, whatever the organism studied; row order is not kept.

Column: ACTA-90-50.nxml--Gene
Caption: Monogenic hypertension has autosomal dominant or autosomal recessive inheritance (**Table 1**)  Genes associated with various forms of monogenic hypertensionCYP11B1KLHL3CUL3NR3C2SCNN1BSCNN1GWNK1WNK4PDE3AHSD11B2CYP17A1SCNN1A
Genes (12): WNK4, PDE3A, HSD11B2, SCNN1B, SCNN1A, WNK1, CYP11B1, CUL3, SCNN1G, KLHL3, CYP17A1, NR3C2
